Source: Rummagene, which extracts columns of genes from supplementary tables. Genes are given as human symbols even where the study used another organism, and not in the table's order.

Genes (8): C12orf57, C2, C3, C4A, C5, C6, C7, C9
Column: main.nxml--Parameters
Caption: on the germination of T. diversifolia and C. odorata as shown in Table 2, **Table 3**  Effects of heavy metals concentrations on biomass of C. odorataC1C2C3C4C5C6C7C8C9C10

Paper: PMC6243030
